Source: Rummagene, which extracts columns of genes from supplementary tables. Genes are given as human symbols even where the study used another organism, and not in the table's order.

Genes (12): CIC CSF3R ABL1 IRS2 GATA3 TERT IDH2 KDM5C MYC SMARCA4 PIK3C2G CARD11
Column: 41598_2021_Article_91142.nxml--Gene
Caption: In the 66 cancer-related variants, the disconfirmed rate was as high as 8**2**  WES-detected low-level variants in cancer-related genes confirmed by blocker displacement amplification (BDA)PIK3C2GTERTCARD11MYCABL1GATA3IRS2SMARCA4KDM5CCSF3RIDH2CIC

Genes (89): DMD GLYATL2 MAP7D2 HECW1 ARHGEF33 RBCK1 DKK2 BCL2L11 CRCP HAPLN4 LILRB4 ZHX1 PSME4 RTF1 KATNAL1 DTD2 MSI2 CNGB3 CEP128 ADAMTS1 FLAD1 DDR1 SAP30BP CTNNA2 IFT54 EZHIP ADAMTS20 AGO1 MUC5B CELF4 PPFIA3 FAP SLC5A11 GJA3 KAT5 REG3A HCFC1 PIK3C2G CNKSR2 ACKR2 TP53 NLGN3 KCNC2 EPB41L1 ZDHHC5 FGFR4 CD276 MUC19 SLC16A2 UBQLN4 COL24A1 TACC2 CHD2 AP3B2 ICMT KDELR1 SRPK2 CDH17 TMEM214 EPS15L1 PCDH10 TNC RASAL2 ZC3H18 ZNF185 SLFN5 OPTC PNPLA7 LRRC3B ITGA11 KLF14 MMS19 TBC1D9B ETS2 OTC ZNF844 ISM2 UQCRC1 GINM1 ACTRT1 CNOT1 HPX TNS3 FGD1 KCNG3 KIAA1549 ERBB2 BTN1A1 CDKN1C
Column: 41598_2021_91142_MOESM2_ESM.xlsx-FreshFrozen-Gene
Caption: variants by this study are listed in Table 2 (Sanger traces in Supplementary Fig. **S1**)  Supplementary Table

Genes (119): PTPRT ABL1 CHST4 DYNC1H1 ZNF827 MED12 CSF1R TET2 DHX38 TNNI2 CIC NOTCH3 PDZD7 ADAMTS20 GJA3 MTSS2 SNAP29 SMARCB1 SMARCA4 ADAMTS12 FGFR4 PLCD1 AP3D1 COL7A1 NEIL1 ADAM8 RET RBM10 NOTCH1 CNPPD1 TSC2 ELANE STK24 PLA2G4F SPEN UBAP2 PUS1 TACR3 MYCN DENND6B IRS2 ANKRD50 EPHB4 NKD2 PSMG3 NTRK3 RPS6KA2 GNA11 TPCN1 HUWE1 SLC34A2 NRG2 MRPL23 MRM3 ITPRID1 RRP1 SHARPIN FGFR1 KLHL15 EPHA2 PLEC ANKZF1 DNMT3A CDK8 PIK3CD DOT1L NTRK1 CXXC1 CCDC141 CHEK1 B4GALNT4 FOXK1 CARD11 CCNE1 TSC1 PKD1L2 CDH1 TMEM132C KDR TRIM21 CLMB KMT2A TMEM181 PIK3C2B IDH2 ZNF469 LSS AKT2 IL17RC TRPV1 KCNK5 KDM5C PDCD11 CTNNA1 HSPG2 LDLRAD4 HIP1R GATA3 IKBKE GALNT9 TERT FANCG TP53 ACAP3 VHL CXCR4 DLL1 ALK DLGAP4 MYC CREBBP DNAH10 BAP1 ETV4 KMT2D CD70 SBF1 CSF3R TRANK1
Column: 41598_2021_91142_MOESM2_ESM.xlsx-FFPE-Gene
Caption: variants by this study are listed in Table 2 (Sanger traces in Supplementary Fig. **S1**)  Supplementary Table

Paper: PMC8172533
